Paper: PMC5735351
Source: Rummagene, which extracts columns of genes from supplementary tables. Genes are given as human symbols even where the study used another organism, and not in the table's order.

Column: fnagi-09-00393.nxml--Gene_name
Caption: Table **1**  Primers used in qPCRYWHAEEZH2RARAHDAC1DCLK2TGM1CD74VIMRBM3C4BSFTPCRETGAPDHβ-ACTIN
Genes (13): RET HDAC1 RARA TGM1 C4B YWHAE SFTPC EZH2 VIM DCLK2 GAPDH RBM3 CD74
